Paper: PMC7248387
Source: Rummagene, which extracts columns of genes from supplementary tables. Genes are given as human symbols even where the study used another organism, and not in the table's order.

Column: fonc-10-00660.nxml--Enzyme
Caption: of adenylate kinase AK2 isoform in intermembrane space (36, 41, 42, 45, 46) (see **Table 1**)  Adenylate kinase isoforms in cancerAKAK1AK2AK4AK6
Genes (5): ADK AK1 AK2 AK4 AK6
